Paper: PMC7316285
Source: Rummagene, which extracts columns of genes from supplementary tables. Genes are given as human symbols even where the study used another organism, and not in the table's order.

Column: pone.0235218.s006.docx-0-Gene_Symbol
Caption: the chromosome with the QTLs region, 9 out of 40 annotated DEGs were discovered (**S6 Table**)  Screening of DEGs between LL of steers and bulls by distances with reported QTLs associated with meat quality traits.(DOCX)  Click here for additional data file
Genes (9): MYH10, SHISA3, MYH1, CRACD, CST6, MYH4, GADL1, CYP2R1, EEPD1

Column: pone.0235218.s007.docx-0-Gene_Symbol
Caption: is at a distance of less than 5 Mb from that of the SNP (**S7 Table**)  Screening of DEGs between LL of steers and bulls by distances with reported SNPs associated with meat quality traits.(DOCX)  Click here for additional data file
Genes (30): MYH1, MSTN, SHISA3, CST6, NPTX1, PADI2, SLC30A3, PLCL1, BDH1, GANC, CEBPD, STBD1, ZSWIM4, GREB1, EEPD1, GSTM1, RAB11FIP3, MYH4, ME2, FBXL22, IGFBP5, CYP2R1, GPA33, CDKN1A, GADL1, AMPD1, ABHD2, CRACD, RETREG1, ROCK2

Column: pone.0235218.s002.docx-0-Gene_Name
Caption: instructions. Primers for qPCR were designed using the primer-BLAST tool on the NCBI website (**S2 Table**)  Primers for qRT-PCR of 9 random selected differentially expressed genes.(DOCX)  Click here for additional data file
Genes (8): ME2, PLCL1, MYH4, BDH1, RETREG1, SLC30A3, SLC6A1, IGFBP5
